Paper: PMC9402903
Gene lists read by software from the paper's tables and supplementary files (Rummagene). Names were converted to human gene symbols, whatever the organism studied; row order is not kept.

Column: fendo-13-967769.nxml--target_gene_pathway
Genes (5): TLR4 SIRT1 NLRP3 INPP5D IRAK4
